Source: Rummagene, which extracts columns of genes from supplementary tables. Genes are given as human symbols even where the study used another organism, and not in the table's order.

Genes (330): ABCB1 ABCC10 ABCG2 ACTL7A ADAM20 ADAT3 ADGRG1 AFAP1L2 AKAP14 ALDH8A1 ALK ALKBH6 ANKDD1A ANKRD29 AQP1 ARF1 ARL17A ASCL2 ASMTL ASPHD1 ASTL ATF4 ATG14 ATG4B AUTS2 AVPR1A BCHE BCL11B BIK C17orf58 C19orf47 C1QTNF7 C2orf69 C6orf58 CACNB4 CACNG4 CALML6 CAMSAP1 CARD10 CASP10 CASP4 CASP7 CATSPER4 CATSPERH CATSPERZ CAV1 CBLN4 CCDC102A CCDC188 CCDC87 CCDC93 CCND1 CCNO CD2 CD300C CDC25B CDC50B CDK11A CDK11B CELF1 CENATAC CENPK CHCHD10 CHMP7 CHTF8 CLDN1 CMTM5 CNOT2 COBLL1 CPED1 CTLA4 CWF19L1 CYP21A2 CYP2A13 DAZAP1 DEFB126 DENND5A DHDH DLX4 DNAJB8 DNER DTX4 EBF4 EBI3 ECM2 EIF4A1 EIF4EBP3 EMCN EPSTI1 EVA1C EXOC3 EXOSC3 F2RL3 FAM110D FAM219A FAM222A FBXO21 FBXW9 FCAR FCER1G FGD5 FGF20 FGF22 FOLR1 FOXD4 FOXI2 FOXK1 FOXL2NB FRMPD1 FRZB FSCB GADD45A GAK GAL3ST2 GAS1 GAS6 GBX1 GID8 GIMAP1 GMIP GPBP1L1 GPR6 GSC GZMB H2BC13 HAUS7 HDAC10 HEATR3 HGH1 HMOX1 HSD17B2 HYAL1 ICAM2 IFIH1 IFITM1 IFNA2 IL10RB IL13 IL2RB INHA ITGB1 ITGB1BP2 ITM2A JAK3 KAZN KCNN2 KIF26A KLHL31 KLHL33 KLHL40 KLLN KLRC2 KMT2A LAT LBH LCN1 LEF1 LEFTY1 LGALS2 LMO2 LRRC37A LRRN1 LSMEM1 LSMEM2 LSR MAF MAMDC4 MAP2K3 MAPK4 MEF2D METRN MIB2 MICALL1 MID1IP1 MMAA MPEG1 MPP2 MPZL2 MRPS2 MTSS1 MTSS2 MUC7 MXD1 MYL7 MYMK MYO9B NAA16 NAALADL1 NACC1 NANOG NCLN NCOA5 NDP NECTIN1 NET1 NEURL3 NOCT NOL4 NOP2 NOVA2 NPW NRROS NTN4 NUDT13 OAS2 OCLN OLFML1 OLFML3 OR10G2 OR2D2 OR2T8 OR4Q3 OR52W1 OR6F1 OR6M1 OR7E24 ORAI2 ORAI3 OSBPL2 OVOL1 P2RY12 PACSIN2 PASD1 PCDHB10 PCNT PDE5A PDLIM1 PGBD1 PGM5 PHRF1 PHYKPL PIEZO1 PIGR PITX1 PLEKHO1 PLIN2 PPDPFL PPP1R27 PRB3 PRLHR PROM1 PROZ PRSS54 PSMA6 PTGER1 PTPRB PYROXD1 QRFP RALGDS RASA4 RASL11B RBMS1 RBP5 RD3L REC8 RELT RERGL RFLNB RIMKLB RNF122 RNF31 RPGR RPL36A RTL1 RXRA S100A8 SACK1E SAPCD2 SEC16A SELENOO SEMA3G SETD1B SGSM3 SH2D2A SLC22A14 SLC22A23 SLC25A37 SLC25A52 SLC26A6 SLC34A3 SLC39A5 SLC50A1 SLC6A1 SLC9D1 SLCO2B1 SMIM32 SNAI1 SNPH SNRPB SNX18 SPATA13 SPTB SRGAP2C STARD7 STUB1 SUMO4 TAF1 TAS1R3 TBC1D4 TCAP TCF20 TGFBRAP1 TGM5 TLDC2 TM9SF1 TM9SF2 TMEM150B TMEM174 TRIB2 TRIM47 TRPC3 TRPM5 TSHB TYMP UTP20 VANGL1 VAX1 VIPR2 WDR19 YJEFN3 YY1AP1 YY2 ZC3H4 ZC3H7B ZDHHC9 ZFHX2 ZNF443 ZNF618 ZNF71 ZNF792
Column: 41598_2026_39284_MOESM2_ESM.xlsx-Supplementary_Table_7-Input_data_used_for_enrichment_analysis

Paper: PMC12966306
